Gene lists read by software from the paper's tables and supplementary files (Rummagene). Names were converted to human gene symbols, whatever the organism studied; row order is not kept.

Genes (1283): TBCB NCKAP1 MRPS35 JPT2 LRRFIP1 RB1CC1 MRPL28 NDUFB11 TUFM PAICS COX6A1 S100A4 NDUFB6 THOC2 PRP4K POLR1D TOMM7 MYO1B SUMO2 TNFAIP2 CD46 HSPA9 RPL26 SNRPD3 MRPS16 RTN4 ARGLU1 DPYSL2 NCOR2 CTSZ CTSD CYSTM1 SPG21 EEF1A1 BIRC5 ATP5PF IGFBP4 PPDPF COX7A2L ANKRD18A CALU SRSF9 BAZ1B ID3 CYBA PDIA3 AP2S1 MTDH S100A11 LAMA5 ITGB5 GPX1 SON SLC25A5 ATP5F1D DYNLRB1 PMEPA1 APP CAV1 VMP1 NUCB1 ST13 TXNDC17 PSMD2 C12orf75 SUPT16H DDX5 HNRNPDL ESF1 ALDOA SPTSSA SSBP1 GABRB3 MT1X DDB1 EIF1AX ALCAM ANXA2 RPL3 UBB ANKRD26 SNX5 JTB PCNA PFN2 RPS13 NPEPPS ROMO1 TMEM123 DSTN PPP4C CAP1 DUT UCHL1 KRT18 PPIG VIM SLTM RPSA RAI14 C11orf58 CCT5 SRC SRSF1 TUBB PFN1 MCFD2 HNRNPU ZNF207 MVD ASPH ATP5MC3 APRT SNRPC SNU13 AHSA1 LUC7L3 PTOV1 SAP18 EIF4B KRT8 HIGD2A EIF3M CACNG8 DPP7 ACTB TUBA4A MYL12A NDUFS4 RPL4 PSMD14 ZNF146 ZC3H13 RPL30 RTL8C EMC6 RRBP1 ZFHX3 TPM4 ATP5MK PRAME PHPT1 RBMX KIF5B PLEC TEAD1 RPS28 PPIB OGA DGUOK CAPN2 CNTN1 PSMB6 ZBED5 SEC11A PSMA2 TPM2 RPL7A SEC61B EEF1B2 MYOF YWHAE RBX1 WWTR1 HSP90AB1 EDN1 USP8 RPS27 POLR2L BLVRB PDCD5 HSPH1 FAM50A FDFT1 CTNNB1 HMOX1 PELP1 CACYBP HIF1A TMEM147 MTUS1 DDX42 STRAP OCIAD2 TGM2 MDH1 ATP5MG EMC10 NKTR SLC12A2 CYCS RACK1 MEGF9 SLC25A3 MID1 SMC1A PRPF8 EIF2S2 GSR PRDX1 DYNC1LI2 MRPL51 GRAMD1A DUSP1 CTNNA1 PUM3 TMEM258 RPL8 HNRNPAB PRNP SF3B5 PLK2 CD81 EPHX1 RPL35A ARL2 NDUFS8 ARPC5 HNRNPH3 SNRPD2 CLTA CALD1 SRP9 RPL9 DYNC2I2 UQCR11 SRRM1 AKR1C2 NME4 RPL13 NUCLEOLIN SMS BICC1 LDHA DBI ANAPC16 ATP5MF PDAP1 LGR4 ATP5F1C UQCR10 SMIM26 CCAR1 RHOC HMGN3 PHB2 MRPS12 CMIP TMOD3 RPL13A HNRNPA2B1 PHB1 PAPPA PSMD7 CAMK2N1 IRAK1 RFK TLE5 RPS19 KDELR1 S100A13 GDI1 ETFB PRPF40A BUD31 PPP2R1A NICOL1 KRT7 TPD52L1 CALM2 RTRAF ANTXR1 ANP32A RPL12 EIF5A RPS9 COPZ1 YIPF4 ABCC2 RNF213 SKP1 DCBLD2 COPS9 TPRKB STMN1 PEBP1 SNORC RPLP2 RSF1 RPS12 RPL10A TMEM14C INSL4 SOD1 ZKSCAN1 SERPINE1 RAB10 DDX3X MYL6 TPI1 EIF3H SEMA3C PFKFB3 KPNA2 UQCRB PFDN6 LRPPRC NUDC TNS4 PNISR PRR13 MPRIP RPL29 DDX27 GAPDH MGST1 EIF3B HP1BP3 NARS1 ATP5F1B GPI EPN1 MRPL33 TNFRSF12A CENPF MTLN PSME1 SEM1 VAT1 COTL1 COA3 HSPA8 APOC1 ATP2B1 NAMPT NDUFB4 ASAP1 RSPO3 AGR2 LPP AMIGO2 DKK1 KIFC3 FADS1 NOP58 RBBP6 GNB1 MKI67 DDX21 UBE2A WDR1 RPS29 SRRM2 PSMA4 MRPS33 H2AZ2 C1QBP SERBP1 PCBD1 MAP3K20 FZD2 TCF25 RPS15A UBXN4 UBL5 RPS11 GRN ALDH3B1 DPM3 NSRP1 UBE2E1 B2M GNG5 PTMA MICOS10 FSCN1 RARS1 TMED9 TCP1 RPL41 COX8A TSR3 SMAD3 PDE4D S100A16 H2AJ ENO1 AHNAK2 CLDN2 TUBA1B GSPT1 FUS CTSB ERGIC1 DDX17 CCT6A TYMS PPIA TXN CTSA H3-3B PLS3 SF3B2 IMMT IK ARFGAP1 PDLIM5 RAC1 MYH9 PSMA3 CPLX2 ACIN1 NDUFA13 RANBP1 RPL28 EDF1 TMEM160 GABARAP RAB5C LTBR AOPEP CYB5B CLTC CEBPZOS HPGD ATP6V1F PRKCSH ARPC2 ABCC3 IDH1 KTN1 ACTN1 ITGAV MORC4 PRMT1 PGD AKR1B10 ATF4 TRAPPC1 GPX4 RBM39 RNH1 OAZ1 ETFA ANKRD36C AKR1C3 SQSTM1 KMT2E MRPS34 NDUFC1 POLR2E NPM1 SNRPB RHOA VAPA RPL37 IL18 PRDX3 ARPC1B CHD4 RAB5IF RPL6 RPLP1 TNNT1 PRDX5 S100A10 RPL36AL HADHA SMC6 SNRNP70 NPC2 LARP1 UBE2I COPRS SSR4 ZFAND5 PSMB1 USP22 RPL31 PSENEN SNRPG NRG1 PTP4A2 TRMT112 SCAF11 CKS1B SNRPD1 BASP1 STAT1 ITGA3 ACTG1 PSAP CHP1 UACA ATP5F1A CCT2 BAZ2B H4C3 UPF2 ALDH1A1 TIMM8B SELENOS PRPF38B RPS3 TNS3 DDX6 CAST BCL2L1 EEF2 CREG1 PUF60 RBCK1 BAG1 PPM1G LAMTOR2 IGF1R SSR3 HNRNPA3 RPL35 HEXA NOP53 DEK RPS4Y1 TCEAL4 EIF5 GLRX3 TRA2B DPY30 TMPO G6PD ADAR AKAP9 ATRAID SLC7A11 HSPA4 GCNT3 MYO10 BRK1 SIVA1 ATP5F1E SCAND1 SRSF7 ZNHIT1 PTP4A1 ANKRD11 SRP14 RPS7 SF3B6 DAZAP1 HSPB1 MRPL20 RPS21 VCP CDC50A ELOC KGD4 CLIC1 PKM RPS6 FADS2 PTPRF EIF1 GSTO1 NDUFB3 CHMP3 DOCK5 GTPBP4 RPS16 ASAH1 NDUFC2 APEX1 GPX2 BOD1L1 UBE2R2 TUBA1C GLO1 CAV2 TMCO1 ZNF638 LAPTM4B PFDN4 RIF1 PTBP1 RBM47 CYB5A HNRNPH1 RAB1A PLOD2 NDUFA1 NDUFA11 SPP1 HNRNPF CALM1 SNX17 DST SYNGR2 ID1 ARPC4 SQLE CFL1 LSM3 KYNU AP2M1 MAP1B SLC16A3 RPS25 CD24 HMGB3 HUWE1 PRKAR1A RPL18 ACTR3 PSMD11 CNBP SAR1A TAF10 PCLAF TOB1 COPB1 MLPH RPL5 EPAS1 DNAJC7 MAVS CAPNS1 CTSL NDUFA6 IRF2BP2 CISD3 YWHAB FN1 PCM1 LMAN2 S100A6 C12orf57 RHOQ POMP SRSF2 FKBP3 RPS17 PCYOX1 ITGB1 RBM25 TAPBP RPL27A TFPI JPT1 GALNT1 CLIP1 ATP5PO RAD23B RAB13 SRSF11 RPS23 EPS8L2 ATP2A2 BAX ALDH3A2 LDHB MORF4L1 CD151 ATP6AP1 BSG NRCAM MFF CAVIN1 MGST3 GNG11 VPS35 EEF1D TNPO1 RCN2 CCDC47 PABPC1 UBE2D2 RPS4X ANAPC11 XRN2 NT5C2 PTGES RPL38 TIMM50 RPN2 ENY2 NDUFAF8 CBX3 CALM3 HM13 RPL14 STOM MAP7 MORF4L2 SNRPA HNRNPA1 PCNP LIMCH1 ANXA1 HSPA5 ATP5IF1 SELENOF RPS5 MACROH2A1 MLXIP MOB1A MRFAP1 TRIM28 CKS2 MAP2K2 MRPS7 NPTN FASN TKT NACA CANX RPL36 GPATCH4 POLR2I RAB2A TIMP2 TBCA NHP2 PPP1CB PPP1CA NCOR1 TPM1 STOML2 CMC1 JUP TCEAL9 DDX1 PAPOLA IDI1 LRRC59 AVPI1 PSMB7 HMGA1 NDUFA2 CA12 COX14 RPS15 PSMD12 NDUFB8 NEDD8 FXYD5 CCND3 FTL ETF1 CNIH4 TIA1 HDGFL3 RPS20 RPS24 NDUFB1 ARHGDIA NUCKS1 RNF187 EID1 NDUFS6 PTTG1 ATOX1 COX7A2 RPN1 DNM1 RPL23A HINT1 VDAC1 TSPAN3 SUMO1 APLP2 STT3B CENPB NAA38 DYNLL2 CAPZB EIF3E AKR1C1 AKR1B1 YWHAZ PAFAH1B1 UQCRQ CALR YWHAQ OLA1 RDX FKBP1A POLR2J PDCD6IP U2SURP RPS6KA3 ARL6IP1 ACOT13 CAPZA2 B4GALT1 G3BP2 SDC1 DSG2 LITAF RPL11 HSPE1 MLF2 CRIPT CCND1 BTF3 RNF7 BCAT2 TOMM20 AUP1 SNRNP200 NDUFV1 PRSS23 MRPL13 PSMB5 BANF1 COX5B CCT4 PRKDC UGDH CEBPZ SUCLG1 CSTB HSPD1 BOLA3 HSPA1A C5orf24 PRRC2C COX6B1 TFPI2 ZBTB38 CUTA CCDC88A RBM3 COX5A SRSF5 TUBA1A CD44 PRXL2A ATP1B1 NAP1L4 ARF1 ANKRD12 RPL15 PA2G4 LSM4 TPT1 GOLGA4 CHMP4B RBM42 PCBP1 NUTF2 RPL39 PDXK PNN TP53 COL18A1 NNMT TM9SF3 TIAL1 GCLM RPL27 LAMTOR1 CPNE1 HACD3 SARAF FLNA EMC4 HNRNPUL1 CSKMT GLRX CYP24A1 TTC3 UBC HSP90B1 MYO1E URI1 LAMTOR5 RBBP7 CNIH1 FBL NAA20 TMED2 TOMM40 SYNCRIP TMA7 ATP6V1E1 RABL6 NOP56 DYNC1H1 BDP1 PRDX6 MKKS SNRPE PET100 COX7B ACP1 YBX1 ELF3 CRTAP HNRNPM RPA3 SURF4 ECHS1 PSMA1 NDFIP1 CDC37 CHURC1 MTPN SMC4 RPS8 CXCL5 PSMD1 MYL12B GDI2 HNRNPK NDUFAB1 RBIS CBR1 NONO TGOLN2 SSRP1 MRPL36 NDUFA12 CHCHD1 TUBB4B TCIM AHCYL1 MRPL12 TCEAL8 TMSB4X SUPT6H COA6 CHD3 ANXA4 RPS27A PTMS HNRNPUL2 PLP2 RAN ELOB YWHAG RPL37A NOP10 LAPTM4A PTGES3 IGFBP7 HNRNPC ROCK2 EIF6 RPL32 ACTN4 NEMF DNAJA1 TMBIM6 YTHDC1 CTTN SDCBP ATP5ME UQCRH CD59 ACTR2 NQO1 OST4 GCC2 ATP6AP2 PTGR1 ATP6V1G1 MRPL41 PSMB3 JUND SERF2 ANP32B RNF145 HELLS BCAP31 YBX3 SREBF1 P4HB PERP EZR XRCC5 TPM3 GLS SLC7A5 STIP1 NDUFS5 HMGB1 HSP90AA1 NPLOC4 CLU GALNT10 METAP2 HDGF VCL PGK1 SREK1 EHBP1 ARL4C TOP2A PSMC4 SF1 NRP2 LMNA DGKD TCIRG1 ME1 GPRC5A INSIG1 NFIC TPR ELOVL5 NSA2 SAT1 MBNL1 SLC20A1 SRSF3 MTCH1 TRIM56 UBE2D3 IARS2 HNRNPR LAMB1 DYNLL1 RPL19 LACTB2 DYNLT1 REEP5 ALDH3A1 MCM4 SFPQ UPF3B BRD4 MT2A CCT7 GNG12 UBE2Z NASP PSMC5 CDC25B RPS2 TRIR MZT2B MLEC CST3 RTF1 PRRC2B EFTUD2 KPNB1 GPAA1 CDC42 PSMD4 COMMD6 PRDX4 WNT7B ARPC3 EPB41L1 TMEM256 CSDE1 SNRPF MPHOSPH8 TXNRD1 ATRX TRIM16 RPL24 OCIAD1 HNRNPA0 DDIT4 MRPL52 H2AZ1 PDIA4 RSL1D1 EIF3K AKT2 CD63 UBE2G2 PGRMC1 PABPC4 TMEM97 TRAM1 TAX1BP3 LASP1 TMED10 PAWR CFL2 RPS14 TM4SF1 FKBP2 RPL34 NDUFA10 GHITM TMEM205 LSM14A AMZ2 RSL24D1 RUVBL2 LTAP1 SF3B1 TGFBI CSNK2A1 PSMA7 SET FAU COX7C COL7A1 GRINA ACSL3 HDLBP SEC61G C19orf33 SCD SOX4 CCT3 TCOF1 LPIN1 TMSB10 RPL23 HNRNPD IPO7 MIF KHDRBS1 G3BP1 ATP5PD ECH1 SSR2 GNAS EIF5B RPLP0 ARHGAP5 TARS1 KRT10 CIAO2A AP3D1 SELENOH MCM7 DUSP4 EIF3A RPL22L1 PTBP3 SUB1 COMMD4 RPAIN IDS CSRP1 GSTP1 HCFC1R1 ANXA5 USF2 DDT HMGCS1 BRI3 WWC1 KDELR2 SSB FLNB MRPS21 ADAM9 FKBP4 DDX46 TNFRSF1A HMGN1 SUPT4H1 RPS3A PRELID1 H1-10 RPS10 ATP6V0E1 PIN4 PCBP2 RAD21 NDUFA3 EIF2S3 ITM2B ACLY ERH SPCS1 GTF2A2 BPTF RABAC1 KRT81 FDPS CHCHD10 SLIRP CRIM1 ZC3H15 HSBP1 ZFP36L1 PSMD8 PFDN5 LSM5 BEX3 LY6E UQCRFS1 WDR83OS ARID4B GNB2 EIF4A3 FAM107B SPINT2 ABCC1 PARD3 FTH1 C19orf53 GABARAPL2 RTN3 PSMB2 UGP2 ARPP19 RAB11A POLR2G SLC3A2 PSMB4 LAMP2 TSKU XPO1 METRN GOLGB1 SUPT5H COXFA4 SLC38A2 PDIA6 MRPL57 UBA52 TAGLN2 ATP5MC2 DAD1 RPL22 NME1 DDX24 TALDO1 MBOAT7 COX4I1 YME1L1 MSN DAZAP2 TSPAN4 MDH2 COX6C DYNC2I1 ILF3 RPS18 LGALS1 POLR2K RPS27L VPS29 PALLD ATP5MJ BRCA1 FBXO22 JADE1 ATP1B3 IQGAP1 LBH CCNI PARK7 MFGE8 TMEM245 NAP1L1 RPL10 TAX1BP1 WNK1 NDUFB9 INF2 SNRPB2 LENG8 TGFBR1 EIF4G2 SPTBN1 SEC62 ATP5MC1 PHF14 NDUFB7 CHCHD2 NDUFB10 NDUFB2 KNOP1 PON2 SYNE2 LAMTOR4 COX17 CEP290 MYO1C PGRMC2 TIMP1 DHCR24 CHD9
Column: 41467_2021_25871_MOESM6_ESM.xlsx-Figure_2-2E

Genes (1728): USP12 RPL3 POU2F1 SMCR8 CAVIN1 ZNF267 FNBP4 RNMT HJURP EPG5 AASDHPPT H3-3B IDS THUMPD3 ATF7IP WNT7B ID2 POLK TM2D3 HPGD PIK3C2A BCAP29 ANKRD49 CDK7 RPS3A OGFRL1 ACTN1 ATG12 HSF2 PPP4R3A DNAJB9 TNFAIP3 CTNNAL1 ALDH3B1 PHLDA1 YY1 LATS2 TSC22D1 CREBBP DKK1 CEBPG SYNRG NAA15 MAP4K3 XRN2 REL UBR5 RNF141 NCOA4 N4BP1 PEBP1 PHACTR4 MTHFD2 MRPL21 APC NIPBL NOL9 RNF7 CRELD2 ARRDC3 PAFAH1B1 HMGB3 ZNF550 ATF1 CTDSPL2 ARHGAP12 RC3H1 FICD TYW3 AREG DUSP12 EPHB2 SLFN5 MIA3 HMGCL SS18L2 PIGA KMT2E PRDM4 ARRDC4 RAD54L2 CAMSAP2 NAV3 PDCD7 AVL9 SOWAHC LUZP1 VRK2 PNRC1 PINX1 SLU7 PRPF3 C1S BIRC6 RLIG1 SDAD1 TSLIG3A SMU1 GPATCH2L STXBP4 ZNF778 ZUP1 CCDC186 MPHOSPH6 GNL3 ZNF281 LPIN2 UQCC6 ARL13B EIF3B CRIP1 MAP3K2 UBP1 MECP2 ACTB RPIA AIMP1 HBS1L LLPH GCFC2 AP1G1 CDC25B CSNK2A3 SAFB ZBTB21 UBLCP1 HSPA4 YOD1 MEGF9 SNRPA1 APPBP2 S100A10 TMEM263 PSMB3 TAF1D GPN2 ELF2 GOLGA5 MTUS1 IFNGR1 KANSL1 HCCS MTF2 AK6 RPS18 WDR33 SEC16A DIMT1 JMJD1C TNFRSF10A POLR3D COQ10B TSC22D2 TRIM4 NCBP3 ZNF24 TRIM59 RNASEH1 LINS1 GRPEL2 RAD17 BNIP2 CDC37L1 UVRAG COX10 MRPS10 ZC3H13 ABLIM1 FUBP3 USP16 TRPM2 PLPP5 USP53 TOMM20 CYSTM1 SEMA3C STK4 HSPA1A FNTA MEF2A SLC25A37 ATXN1L UBE2V2 GOSR2 ZMYND8 PKN2 COL7A1 RRM2 AKAP10 UPF2 ERLEC1 HUWE1 ZNF140 DSE HDIP1 ARCN1 IPO7 TTF1 CDV3 UBR1 ZNF557 USP3 SRSF5 NFXL1 ZNF274 SBNO1 MAP9 FRMD6 LYST CEP20 DUSP16 SEC24A BIRC3 FNIP2 ZBTB6 TMED9 CBL NR0B1 RAB3GAP2 GRPEL1 TOP2A RNF111 TARS3 ZFP30 NUP160 DDX6 DGKE DIS3 DDX20 B3GNT2 RSL24D1 RPS6KC1 OSER1 CCDC25 DPM1 ARHGAP5 ABL2 NME1 SACS CWC15 TLE4 PHF5A THOC2 TOR1AIP2 MIEF1 SLIRP SAP30BP POLR1C ZNF26 CTR9 AGGF1 SAMD4A NAT9 ATMIN MGAT2 PSMC4 RPL21 TMF1 NBPF19 PCF11 CHD2 WDR43 TMED2 GXYLT1 IKZF5 CEP295 TCEAL1 AKR1B15 GCC2 SUZ12 JMJD6 TOMM70 TMCO1 C2orf42 CITED2 MARCKS NFE2L2 THAP1 FAM204A GTF3C4 AKR1B1 TEX10 CCDC66 ABCC2 RPP38 DKC1 KDM6A ATP6V1G1 TIMM23B GSPT2 ACIN1 FOXP1 RNF38 WAPL PMM2 SLC7A5 WASHC4 DGUOK BTG1 CCDC59 COXFA4L3 PMS1 CHUK TUFT1 MTF1 RIOK1 THRAP3 KLHL15 MED1 WHAMM DNAJC3 BRD8 ICE2 IRGQ KDM2A TNPO2 SERPINB1 MXD1 TM4SF20 TDG TMEM209 MIGA1 DRAP1 WDR89 CSNK2A1 DOCK10 TBPL1 KIN AQR PDRG1 FAM133B CD81 TMEM183A USP8 KIAA1586 BTBD7 LARP4B PRRC2C CKS2 AMMECR1 CSRNP1 MCM7 FLNA MT-CO1 TMEM70 PI4K2A HCFC2 FAHD1 SF3B6 TNS4 TOGARAM1 ATF3 MPC1 GALNT7 TXLNG TOPORS CCDC117 PER2 RALA TDP2 RGS9 PA2G4 KIF5B C11orf58 LARP4 METTL18 TNRC6C FXR2 FAM13A ITSN2 MAD2L1BP CACUL1 BTAF1 RPL26 SMC5 USP10 UBE2E1 KIAA1217 FNIP1 SUPT16H ATG14 MYH9 RWDD4 RAB18 PHRF1 EVI5 CYLD WDR20 ATRX CALU KDM3A PRPF4 PEG10 FEM1B GTPBP4 RSPRY1 ANXA4 ZNF776 AIRIM RPL10 PJA2 CHD1 KCMF1 SPEN SLC3A2 NXF1 ZNF721 PGM3 RPS6KB2 ADPRM GEM SRP72 NAV2 FAM24B PPIG KLHL9 FKBP14 MED13 SOCS4 CCAR1 TRAPPC6B ARIH1 GTF2H3 GOLGA1 OSBPL8 VIM ZNF146 WRN RBM27 KRABD4 NDUFA5 GABPB1 CYTH1 FXYD2 NSRP1 ANKRD40 UBE4A ZMYM5 GOLGB1 MRPS5 EIF1AD NEDD4 USB1 TOB2 ANXA5 DDX1 UBE2B HERC4 CBLL1 TET2 TMEM167A CCDC93 RNGTT ZC3H12A CFAP20 EFL1 CCDC47 SSR3 PRKAA2 UAP1 GTF2H1 CHMP2B GTF2A2 MT-ND5 MAP4K5 PTPN11 HSP90AA1 BRF2 IL6R FAN1 TMEM208 TUBB ZBED4 DNAJC12 HAUS2 NKRF CSNK1A1 ZFR ZEB1 SPAG9 FRS2 RMP64 VPS4B TAF4B BAG4 OFD1 RAB5A CNOT4 ZNF644 PUM1 ATF2 ARMCX5 MKLN1 DNAJA2 FDXR ZNF791 KITLG STK35 AGO2 TSR1 PLEKHM1 STRN3 EIF3D ZNF770 MAFG CEBPZ ZKSCAN1 ELL2 ENO3 PRR14L HECTD4 CWC22 OAZ1 CCDC112 SMURF1 PPP1R15B RPL13A RPL6 ERCC4 RAB22A SPHK1 ALDH1A1 MAPK1IP1L ANKRD1 ZFAND2A ASH1L MGA FAF2 PAIP2 MNAT1 NAA16 ATP6V1C1 GPATCH2 PIM3 ZC3H15 NCK1 CIRBP H1-0 KBTBD6 ATG101 BDP1 RPSA POLR1F UBR4 PIBF1 ZNF3 ATAD2B BOD1L1 IPMK RIOX2 RNF6 PDHX ADAM17 GTF2B EREG RNF169 MMADHC PEA15 PTEN ASXL2 HRH1 AKR1B10 STC2 TIFA EPC1 ARID4A BTG3 PPIA DDX42 PGAM5 SNRPD1 HCFC1R1 RAB2A TSPYL2 TBK1 NEXN SGK1 HDGF ARL14EP MANF TRMT10C AAK1 ARL4A LSG1 PLIN2 UTP11 POLR3F TIMM50 TMEM138 KDM5B TAF2 PHF20L1 PRDM2 QTRT2 TRIML2 MDN1 FKBP4 RNF19A DUSP11 NAA25 LCORL CAMLG NUPR1 CHD7 SDHAF1 RNF168 SELENOS CAMK2N1 AHR BRD4 SENP2 LTN1 TOR1AIP1 RBM10 PPP4R2 RCAN1 CEP95 CIAPIN1 RPF2 SEC23B NFX1 ZC3H7A KLF10 AKAP9 BAZ1A UPP1 CPEB4 ZEB2 ZBED8L SRPRA GPATCH11 DNAJC27 CCDC174 PNPT1 RPL22 TPX2 GPBP1 FBL FASTKD5 CSPP1 RNF216 MOSPD1 CHMP4C ZNF106 UBA6 DDX19A HSPA9 DHX8 TMSB4X TPP2 NOL10 OXSR1 MTRR KYNU TRMT6 SDCBP MIS12 ZNF263 KIF21A ZBTB11 ETS2 NVL NR4A1 GADD45A S100A4 CREB3L2 PKIB MYSM1 TGS1 DDX21 SDE2 BAG2 RRAS2 ZFYVE26 YRDC MOSMO PNPLA8 DICER1 EPHX1 SLC30A1 LACTB2 SCAF4 IGFBP4 ABHD13 CRY1 CCL2 LRIF1 SMCHD1 BRAP H1-2 NKX3-1 FBXL3 NECAP1 BMAL1 HYOU1 POLR2D TAF12 PPAT ZBTB40 SPTY2D1 UBR2 NME2 ROCK2 TANK DCTN5 DR1 NOL11 ATG5 GLUL PRMT1 FRYL RPL41 ATOSA MCL1 DDX50 TGFBI MORC3 HAUS6 PTGES PPP1R9A PLOD2 HSPH1 VCAN PTK2 GOLT1B KLHL18 PITPNB KHNYN COA6 CHP1 STARD3NL RFC1 DHX33 PHF20 STK17B SMIM14 C1orf52 FEM1A CHMP5 PDE12 NAA30 UQCC4 CIRSR RBAK RC3H2 VPS37A TAF13 PALB2 SCD PPP2R2A CHFR FUS CRK METTL2A SNX11 NDRG4 ZNF217 BCLAF1 CEP290 C3orf38 ZNF473 PLK2 ZNF12 CHIC2 CLK4 NIP7 BROX DCBLD2 MED10 RAB34 DDX27 CLINT1 MPC2 KPNA4 TUT1 PUS3 RUNX1 ZNF7 GMFB CDC5L TTC1 ETV3 PUM2 SMAD5 C1orf174 BMAL2 SRFBP1 FBXO38 PPIF G2E3 MAGT1 ALKBH1 MRPL49 SMNDC1 CHD8 DNAJC24 TRNT1 MTPAP IFT57 SUCO RBPJ TMEM132A MINDY2 HMGA1 ZNF654 CASP7 DHX9 MCFD2 MED6 RNF34 TRIM37 ZNF800 TMEM39A FEM1C MBD1 C1R MRPL33 HECTD1 LARP1B SYF2 JPT1 CLDN1 RNF138 IL11 E2F6 GIGYF2 ETAA1 AXL UTP15 IFRD1 RBM18 GTPBP8 LAMTOR3 PLEC TNRC6A TIMM9 CNN3 THUMPD1 PUM3 ALG5 WAC OBI1 PDCD5 CCDC82 E2F3 RCN1 CCNT1 CYB5B SPCS3 BACH1 RSRC2 EIF2S1 TGM2 MIER1 SCFD1 SMG1 AEN ENAH TGDS SLC38A1 ZZEF1 TAF11 ECD VPS37B TRIO ZNF260 PCID2 MTERF1 DDX55 CCDC137 NSD1 SMIM15 CCN1 BAZ2B CDK6 TIGD2 EFHD2 FBXW7 MRPS30 RRS1 DDX3X C9orf72 IFIT5 SLTM TULP4 EDC3 RAB21 ELP3 MSANTD4 BASP1 DCP1A ZNF655 AHCTF1 FER FBXO11 ZCCHC10 TSPYL1 CXCL3 CLPX PDCD11 AGO3 N4BP2L2 MDM4 FAM135A RIT1 U2SURP UTP23 KIF1B AKAP13 UBE2W FADS1 LYRM2 ELF1 CCNT2 NOC3L WDR36 STAM IRAK2 CRCP RYBP CLDN12 YTHDC1 DENND5A OTUD4 GZF1 USPL1 ZNF669 EEA1 NOL8 RIOK3 MT-ATP8 GTPBP10 SNAP29 TP53BP2 AKR1C3 BAZ1B PRKAB1 NUP98 TMEM87A DMXL1 ZNF451 LUC7L RPS7 RBM17 ITCH STAMBP PPFIA1 DDX18 FERMT2 SKIC3 AGR2 GAPVD1 NABP1 PPTC7 LATS1 SINHCAF SUPV3L1 UBC PAPOLA C8orf33 TES ORMDL1 ESCO1 SENP5 ALS2 PLEKHA1 TBC1D23 MRPL51 YIPF5 PMEPA1 MBP RO60 MOCS3 RAB11FIP1 MAP3K13 GNL3L DNAJB11 NSD3 PDCD10 GNPNAT1 SIKE1 TUBB4B BAG5 MAP1LC3B INIP TUT7 ANKRD12 BRD1 COA7 SRPK2 NFKBIB MYNN CHD9 KRT18 SAMD8 DIO2 RBBP6 MRFAP1L1 TUBA1C RPL18A SSRP1 SETX ZNF562 TPR C17orf58 CFLAR ICE1 TLK2 IGHMBP2 ZNF84 SIRT1 SGMS1 LRRC47 PAK1 GBF1 DDI2 MT2A PGGT1B RNF10 PPARG ISG20L2 SAP18 RALGAPB BRD2 STK17A CDKL5 HYCC2 SUPT20H RANBP6 CLK1 TRIP12 TASOR2 SMIM30 SON ZNF461 HSP90B1 MT-ATP6 NEDD4L POLR2A SFPQ TRIP4 SCAF11 RBSN EIF2AK3 GPX2 FAM3C HSPA13 PPP1R8 KAT7 KMT2C SLC30A7 FNDC3A VBP1 MT-ND1 TAF7 COPS2 ANXA2 GGNBP2 SAA1 OSBP NNMT MKI67 CHRAC1 SESN2 UTP14A TENT5A CCT2 PAPOLG GOLGA4 MAFK BAAT CSTF1 IER2 SERTAD3 TMEM38B PPIL4 PANK2 RPL7L1 CANX RANBP2 DCAF10 ANKIB1 ZNF148 SERPINE1 APOOL GOSR1 TASP1 ZNF331 FNDC3B USP38 CEP85L RND3 DDX46 MIB1 DFFA IER3 UBE2N LIFR DST NFKBIZ RPL22L1 GTF3C3 CERT1 ALG2 PURB DMTF1 TAOK1 TRIM23 SNRPB ANKRD17 TERF2IP TIMM21 ISG20 SLC26A2 C3 MTFMT UBE2D3 HERPUD1 MORF4L2 AFTPH CEP164 ID1 RPAP2 PERP IL6ST LIF USP34 ATG4A C1D TPD52L1 DDX24 LRRC59 ZNF502 NET1 TRA2A DDIT3 SLK TIPARP MARK3 PNO1 MYCBP2 PYURF AFG3L2 CNTN1 NMD3 ATF6 AKIRIN1 RRN3 SNW1 RPL12 KCNJ14 RPS25 ZKSCAN5 WEE1 NRBF2 CYB5A SEC31A PIKFYVE RABEP1 TXNL4B STX3 NEMF DCUN1D3 WDR75 SLC12A6 CREB3 RPL23A UGCG RAD18 CCNH PRKAB2 TNRC6B ARID2 SLC35E1 TESC SMURF2 ZNF286A RNF181 CSGALNACT2 NUFIP2 WDR45B RBBP8 SEC63 USP36 NOLC1 EIF3M SRRM1 SLC25A38 VAPB BLTP3B SOCS2 GLRX2 DDX10 PRKRIP1 RBM39 BLZF1 ZNF639 XIAP RPP14 TMEM170A VEGFA ACBD3 SAR1B SLC30A5 ZMYND11 UBB DUSP1 FSAF1 CUL1 RPL29 ARL8B FIP1L1 RBM48 NFRKB MIMS1 EEF1A1 DSTYK PPP1R2 LBH UFSP2 COX19 ZNF35 BBX TYMS PRPF39 MCPH1 ZNF280D PRRC2B PGBD4 PIP5K1A SNX13 MAK16 COIL RCOR3 TMEM181 RLF SDHAF2 UFM1 TRAM1 HAPSTR1 PCNA DDX3Y NUP58 CREM ZNF567 DNAJC1 DUSP10 DBF4 ODC1 CYCS DDX52 TNKS2 IL32 ETF1 COTL1 FLCN EIF5 GAS2L3 ARPC5L SHOC2 VEZT MRPS31 CEP350 THAP12 KRT19 PNRC2 IBTK CCNJ DIABLO RSF1 DERL2 ARFIP1 NAA50 EIF4A2 RNF114 RUNDC1 ATP2B1 TSLIG2 LCOR ZNF195 NOP2 PBK MAPK8 UPF3B SRP54 THG1L YKT6 CWC25 MRPL45 GON4L CGRRF1 ABRAXAS2 SNAPC1 COG3 SOD2 NIPA2 WTAP KLF6 CCDC43 DHX57 CSTF3 SNRPB2 FAM53C EIF3A ITM2B RBBP5 PSMD12 ASB7 IGF2BP1 USP47 STIP1 SF3B3 SNRPF PRPF38A SWAP70 INO80D DHX29 PTTG1 MT-CO2 ABCE1 MARCHF7 FGL1 MT-CO3 TRIP11 IGFBP7 TNIP1 WBP11 HELZ RBM26 UBE2G1 TRAP1 ETS1 HIVEP2 MT-ND4L ZNF518B NDUFAF8 PRPF40A AKR1C1 BECN1 GAN KIAA1143 TET3 TBP KLHL21 SMAD3 ADNP2 EDN1 ERCC6L2 HSPA14 RDX TAX1BP1 THBS1 FN1 RPS15A PMP22 NUP214 MAP2K3 RIOK2 SLC25A33 TLK1 ATR ZCCHC9 RNF4 UFL1 RPP25L VCPKMT SLC25A32 AKAP8L KIAA0753 ZNF675 BTF3L4 SENP6 TRPM7 ARID5B ZNF543 JUN TBX3 RIPK2 ODR4 RBM33 ZNF75A CRNKL1 NUP153 DCUN1D1 IFI16 RARS1 KAT6A NDUFV3 NKIRAS2 KATNBL1 PFKP LSM14A PDE4B TCF12 FYTTD1 BOD1 CXCL2 USP46 PARP6 RAB9A ZHX1 ZNF22 IP6K1 TRIM28 ZBTB20 FBXO28 PPP1R15A HERC1 STX16 SERP1 ITPRID2 WDR3 C1GALT1 DNTTIP2 FOSL2 TUBA1B GOLGA3 SUPT6H SBDS WIPF2 CDC73 RPS6KB1 BIRC5 SFSWAP CRLS1 ZNF432 AFF4 CNST SCML2 FOXN2 ADIPOR2 NDEL1 ZNF621 SPP1 PDZK1IP1 ZRANB2 EPM2AIP1 TOX4 RWDD1 B3GNT5 RLIM INTS14 ATL2 ARMC1 TNFRSF10D UBE2J2 AKR1C2 HEATR1 CCDC50 GNA13 COL4A6 DTX2 RHOB MED9 GNG11 DTWD1 ZFX PLD6 EAPP ZC3H8 BMP2K PSMD11 TOB1 SLAIN2 CXCL1 DYNC1LI2 MRPL1 SLC25A25 FOXJ3 NAA35 HSP90AB1 FBXO30 WDR26 CCNL1 ZNF317 SEC23IP TMX2 VHL SLC41A2 SQSTM1 ZSWIM6 RASAL2 YTHDF2 AKAP12 THUMPD2 BRAF UGDH EXOC8 ZNF638 PFN1 NIFK GLRX TMEM156 ASNSD1 TYW1 HSPA1B NUDT4 TANC2 PHAX MIOS SPOP RIMOC1 KRT7 VPS53 MTMR9 FBXW11 ZNF614 SAV1 FASTKD1 H2AC6 MAP1B TOP1 RIF1 VCF1 NOP58 ZNF268 ELK4 INTS12 STAG1 SAR1A CSNK1G1 CREB1 ITPRIPL2 PLAU CENPF GATAD2B C6orf141 CEBPB MGST3 USP15 OSBPL2 RAI14 TNPO3 PPID PCNX2 ZNF292 SETD5 SEC24D OSGIN2 RCHY1 POLR3A RPL17 DNAJC2 CXCL5 ATP13A3 PTGS2 ZBTB35 TNFAIP2 ZNF264 RPS27 RGS2 SMOX ARHGAP21 NOP56 NCOA3 CKAP2 TUT4 ZNF283 WSB1 TRA2B CLIP1 FBXO45 LGALS3 ANXA1 DNAJC25 CNEP1R1 GLS C9orf85 ARL2BP TMED5 MPHOSPH10 BCL10 KIDINS220 ELOA ZRANB1 WASL ZNF181 GRWD1 ZNF350 METTL16 NFKBIA MAPK6 ZNF587 CHAMP1 TFAM YME1L1 RP9 ZCCHC7 PTPN14 UBL3 ZNF383 CGAS VIRMA HES1 TTPAL MTRF1L ARFGEF2 LYAR KLHL28 ARFGAP3 NKIRAS1 ZNF518A ARFGAP2 NFKB1 WWTR1 PRPF18 RAE1 RBM12 GPATCH8 HSPA5 SPART FADS2 PPP1R10 PYGO1 PIK3C3 RASEF TNFRSF12A TTC3 SPATA2 RCOR1 LYSMD3 FAM13B ZBTB43 RBM28 UTP14C CCT8 CDKN2AIP C2orf69 PRELID3B GPCPD1 SIAH1 PMAIP1 GTF2F2 DCP2 CXCL8 RMND5A ARL5B MGST1 MAP7 SREK1IP1 ASAH1 KCTD5 IPPK GGA3 PHC3 MBIP UBN1 CLDN2 SETD2 ATXN7L3B REV3L OTUD7B GJC1 UTP6 EXOC5 XBP1 BTBD10 ANP32B TUBD1 IFITM2 NUDT21 DHX36 CYB5R4 PHF21A SPRTN DNAH14 NR1D2 ZNF462 LIG4 C3orf52 ASCC3 MRPL18 CELF1 TARS1 RNF139 ZNF227 ACAP2 TIMM10B ARID4B H2BC11 MIF PPP1R12A CDC27 TRIB1 ZSWIM8 KLHL20 RAB3GAP1 CD24 DCAF5 TSC1 XRRA1 RRP12 AKAP11 RNPS1 DORIP1 MITF PARD6B APTX GFPT1 NUCLEOLIN WDR53 ESF1 UBE3A ZSCAN21 ACTG1 YTHDF3 DCAF12 PAK1IP1 LTBR ATAD1 SH3RF1 RSL1D1 NGDN SURF6 TVP23B SRGAP1 TP53RK SERTAD1 KRT8 ZNF121 LRPPRC TPM4 NSMCE2 RBM22 FAM216A VCPIP1 RBM25 FGFR1OP2
Column: 41467_2021_25871_MOESM4_ESM.csv--Unnamed_0
Caption: d. Interestingly, this cluster is also enriched in pro-inflammatory genes, such as CXCL1, CXCL5, CCL**2**  supplementary data 2

Paper: PMC8463713 (part 1 of 2)
